Paper: PMC9885129
Gene lists read by software from the paper's tables and supplementary files (Rummagene). Names were converted to human gene symbols, whatever the organism studied; row order is not kept.

Column: Table_1.xlsx-Table_S1-Supplementary_Table_S1_The_results_of_univariate_Cox_regression_analysis_of_NMNGs_in_STAD_samples
Caption: regression analysis to yield 46 NMNGs that were prognostically significant for this study ( **Supplementary Table S1**)  Click here for additional data file
Genes (45): ADCYAP1, AIP, AR, BRCA1, BRCA2, CD274, CDH23, CDKN2B, CHEK2, CPE, CST3, CXCR4, DES, EGFR, EPAS1, EZH2, FANCD2, FGFR1, GNAS, GRP, IFNG, IGF1, IGF1R, IGFBP3, KCNB1, KIT, KLF6, LEPR, PAM, PDCD1, PGR, PRKAR1A, PTHLH, S100B, SCG5, SDHB, SERPINA3, STX1A, TH, TP53, TRH, UCHL1, UCP3, VIM, VIP

Column: Table_1.xlsx-Table_S2-Supplementary_Table_S2_The_results_of_univariate_Cox_regression_analysis_of_DEGs_in_STAD_samples
Caption: regression analysis to yield 46 NMNGs that were prognostically significant for this study ( **Supplementary Table S1**)  Click here for additional data file
Genes (2102): A2M, A4GALT, AASS, ABCA1, ABCA3, ABCA6, ABCA8, ABCA9, ABCB5, ABCC9, ABCE1, ABCG4, ABHD10, ABHD14B, ABHD8, ABI3BP, ABLIM3, ABT1, ABTB1, ACOT1, ACOT7, ACTA1, ACTA2, ACTC1, ACTG2, ACTMAP, ACTN1, ACTR3B, ACVR1, ACVRL1, ACYP1, ADAM23, ADAMTS1, ADAMTS12, ADAMTS6, ADAMTS7, ADAMTS8, ADAMTS9, ADAMTSL2, ADAMTSL3, ADARB1, ADAT3, ADCY4, ADCY5, ADCY9, ADCYAP1, ADD1, ADH1B, ADRA1A, ADRB2, AEBP1, AFAP1, AFAP1L1, AFAP1L2, AFG2B, AGMAT, AGPAT4, AGT, AGTR1, AHNAK, AIFM1, AK2, AK5, AKAP12, AKAP14, AKAP3, AKAP6, AKR1B1, AKR1C2, AKT3, AKTIP, ALAS1, ALDH18A1, ALDH1A3, ALDH1L2, ALG11, ALG2, ALG6, ALOX5, AMD1, AMOTL1, AMPH, ANAPC11, ANGPT1, ANGPTL1, ANGPTL2, ANGPTL7, ANK2, ANKDD1A, ANKMY2, ANKRD10, ANKRD35, ANKRD50, ANKRD6, ANTXR1, ANTXR2, ANXA1, ANXA5, AOC3, AP1G1, AP1S2, APBA1, APCDD1L, APOD, APOLD1, APP, APTX, AQP1, AQP11, AQP12A, AR, ARHGAP1, ARHGAP10, ARHGAP20, ARHGAP22, ARHGAP23, ARHGAP24, ARHGEF10, ARHGEF17, ARHGEF4, ARID3B, ARK2C, ARL4D, ARMCX1, ARMCX2, ARMCX3, ARMCX4, ARMCX6, ASB16, ASB5, ASB7, ASF1B, ASPN, ATG4D, ATP1A2, ATP2B4, ATP6V1E1, ATP6V1G2, ATXN1, AUH, AURKAIP1, AURKB, AXL, B3GALNT1, BACE1, BAG1, BAG3, BARX1, BASP1, BATF2, BAZ1A, BBS1, BBS10, BBS9, BBX, BCHE, BCL2L14, BCL2L15, BCL6, BCL6B, BCS1L, BEX1, BEX2, BEX4, BGN, BHMT2, BICC1, BICD2, BLVRA, BMP1, BMPR1B, BMPR2, BMX, BNC2, BNIP2, BNIP3, BNIPL, BOC, BPI, BRCA1, BRCA2, BRCC3, BRI3BP, BRME1, BUB3, C11orf71, C12orf57, C14orf132, C19orf33, C1QTNF1, C1QTNF2, C1QTNF3, C1QTNF4, C1QTNF7, C1R, C1S, C1orf198, C1orf210, C1orf74, C4B, C4orf33, C7, C9orf40, CACNA1C, CACNA1H, CACNA2D3, CACNB3, CADM2, CADM3, CALCRL, CALD1, CALU, CAMK2G, CAND2, CAP2, CAPN11, CARS2, CARTPT, CASP10, CASP12, CASP5, CASP6, CASP8, CASQ2, CAV1, CAV2, CBLN2, CBX6, CC2D2A, CCDC102A, CCDC102B, CCDC134, CCDC136, CCDC15, CCDC18, CCDC3, CCDC50, CCDC51, CCDC77, CCDC80, CCDC85A, CCDC89, CCDC91, CCDC92, CCL20, CCL21, CCNF, CCNJ, CCNO, CCR5, CCT8, CD109, CD151, CD226, CD248, CD302, CD34, CD36, CD3D, CD3G, CD5, CD59, CD8A, CD93, CD96, CD99, CDC25A, CDC25C, CDC34, CDC42EP3, CDC7, CDCA2, CDCA7, CDCA8, CDH11, CDH19, CDH2, CDH23, CDH5, CDH6, CDK5, CDKL2, CDKN1C, CDKN2B, CDO1, CDT1, CEBPD, CENPE, CENPF, CENPH, CENPK, CENPL, CENPM, CENPN, CEP15, CEP152, CEP250, CEP43, CEP72, CERCAM, CFH, CFL2, CGNL1, CH25H, CHAC1, CHAC2, CHAF1A, CHAF1B, CHDH, CHEK1, CHEK2, CHMP4C, CHN1, CHRD, CHRDL1, CHRDL2, CHRM2, CHRNA3, CHRNE, CHST1, CHST10, CHST14, CHST3, CHST7, CHSY3, CILP, CISH, CKAP2, CKB, CLDN11, CLDN5, CLDN9, CLDND1, CLEC11A, CLEC12A, CLEC14A, CLEC1A, CLGN, CLIC4, CLIP3, CLIP4, CLP1, CMTM3, CMTM4, CMYA5, CNDP2, CNGA3, CNKSR1, CNKSR3, CNN1, CNN3, CNPY4, CNTN1, CNTN2, CNTN4, CNTNAP1, CNTNAP3, CNTNAP3B, CNTROB, COL10A1, COL12A1, COL14A1, COL15A1, COL18A1, COL1A1, COL1A2, COL21A1, COL24A1, COL3A1, COL4A1, COL4A2, COL4A5, COL5A1, COL5A2, COL6A1, COL6A2, COL6A3, COL8A1, COL8A2, COL9A1, COL9A2, COLEC11, COLEC12, COMP, COP1, COPS7B, COPS8, COPZ2, COQ3, CORIN, CORO2B, CORO6, COX10, COX15, COX18, COX4I2, COX7A1, CPA3, CPAP, CPE, CPEB1, CPEB3, CPNE8, CPSF3, CPT1C, CPVL, CPXM2, CPZ, CRELD1, CRIM1, CRIP2, CRISPLD1, CRISPLD2, CRLF1, CRMP1, CRTAC1, CRTAP, CRYAB, CRYGN, CSDC2, CSGALNACT1, CSPG4, CSRP1, CSRP2, CST2, CST3, CTF1, CTHRC1, CTNNAL1, CTRL, CTSF, CTSG, CTSK, CUBN, CUEDC1, CX3CR1, CXCL12, CXCR3, CXCR4, CYB5B, CYB5R3, CYBRD1, CYCS, CYGB, CYP1B1, CYP27C1, CYP2U1, CYTL1, CYYR1, DAAM1, DAAM2, DAB2, DACT1, DACT3, DAPK1, DAZAP1, DBN1, DCBLD2, DCLK1, DCLK2, DCLRE1A, DCLRE1B, DCN, DCTN2, DDAH1, DDIT4L, DDR2, DDT, DDX11, DDX18, DDX24, DEGS1, DEGS2, DENND1A, DENND2A, DENND2C, DEPDC1B, DES, DEXI, DFFB, DGAT2, DGKB, DGKI, DHFR, DHRS3, DHRS4L2, DHRS7B, DHX15, DHX33, DIAPH3, DIO2, DIP2C, DIXDC1, DKC1, DKK2, DKK3, DLAT, DLC1, DLG2, DLG3, DLG4, DLGAP4, DMPK, DNA2, DNAAF9, DNAJA3, DNAJB5, DNAJC11, DNAJC16, DNASE1L2, DNMT1, DNPEP, DOK5, DOK6, DONSON, DPYSL2, DPYSL3, DPYSL4, DSCC1, DSE, DSEL, DSN1, DSTN, DTL, DTNA, DTWD1, DTX3, DTX3L, DUSP1, DUSP16, DUSP3, DUT, DYNC1I1, DYNC2H1, DYNLT3, DYSF, DZIP1, E2F2, EBF1, EBF2, EBF3, ECM2, EDN1, EDNRA, EDNRB, EEF2, EFEMP1, EFEMP2, EFHC2, EFHD1, EFNA2, EFNA3, EFNB3, EFS, EGFL7, EHBP1, EHD2, EID1, ELAPOR2, ELK3, ELL3, ELMO1, ELN, ELOVL2, ELOVL4, EMCN, EME1, EMILIN1, EML1, EMP1, EMP3, ENAH, ENAM, ENDOD1, ENDOG, ENG, ENOX1, ENTPD6, EPAS1, EPDR1, EPHA10, EPHA3, EPHA6, EPHB2, EPM2A, EPM2AIP1, EPS8L3, ERCC6L, ERMAP, ERP29, ERRFI1, ESAM, ESCO2, ESM1, ETV6, ETV7, EVC, EWSR1, EXO1, EXOSC10, EXOSC3, EXOSC8, EXOSC9, EYA3, EZH2, F13A1, F2R, F2RL3, F8, FAAH, FABP3, FABP4, FADS1, FAM107A, FAM107B, FAM110B, FAM124A, FAM124B, FAM20C, FAM43B, FANCB, FANCC, FANCD2, FANCF, FANCG, FAP, FARP1, FAS, FASTKD1, FASTKD3, FASTKD5, FAT3, FBLN1, FBLN2, FBLN5, FBLN7, FBN1, FBXL2, FBXL22, FBXL7, FBXO17, FBXO27, FBXO32, FBXO6, FBXW9, FCER1A, FDX1, FEN1, FERMT2, FES, FEZ1, FEZ2, FGD1, FGD5, FGF10, FGF2, FGF23, FGF7, FGFR1, FHL1, FHL3, FHL5, FHOD3, FIBIN, FILIP1, FILIP1L, FJX1, FKBP14, FKBP7, FLNA, FLNC, FLRT2, FLT4, FMO2, FMOD, FNDC1, FNDC4, FNDC5, FOXC2, FOXD3, FOXD4, FOXD4L1, FOXF1, FOXF2, FOXP2, FOXRED1, FOXS1, FRAT2, FRK, FRMD6, FRY, FRZB, FSCN1, FSTL1, FSTL3, FUBP1, FUS, FUT2, FUZ, FXN, FXYD1, FXYD6, FZD1, FZD2, FZD4, FZD7, FZD8, GABARAPL1, GABARAPL2, GAD1, GADD45B, GAK, GALM, GALNT10, GAP43, GARRE1, GART, GAS1, GATA6, GCAT, GCH1, GCHFR, GDF3, GDF6, GDF7, GEM, GEMIN4, GEN1, GFOD1, GFPT2, GFRA1, GGN, GGT5, GHR, GINS3, GINS4, GJA1, GJA4, GJA5, GLA, GLDN, GLE1, GLI2, GLI3, GLIPR1, GLIS1, GLIS2, GLIS3, GLMN, GLOD4, GLP2R, GLRB, GLS2, GLT8D2, GNAI1, GNAI2, GNAO1, GNB4, GNB5, GNG11, GNGT2, GNL3, GNLY, GNPDA2, GNPNAT1, GOLGA4, GOT1, GPBAR1, GPC1, GPC3, GPHN, GPM6B, GPR135, GPR146, GPR162, GPR173, GPR176, GPR35, GPR4, GPR62, GPRASP2, GPSM2, GPX1, GPX3, GPX7, GRB14, GREM1, GRIA2, GRIK2, GRIP1, GRP, GRPEL1, GRSF1, GSN, GSPT2, GSR, GSTM3, GSTM5, GSTO2, GSTZ1, GTPBP3, GTSE1, GUCY1A2, GUF1, GULP1, GYG1, GYPC, GZMB, HACL2, HAND2, HAS2, HCFC1R1, HDAC1, HDAC5, HDAC8, HECW2, HEG1, HELLS, HES4, HEY2, HEYL, HFM1, HHEX, HIC2, HIGD1B, HIP1, HMBS, HMCN1, HMGB2, HMMR, HNF4A, HNF4G, HNRNPA1, HNRNPA2B1, HNRNPC, HNRNPD, HOMER3, HOOK1, HOPX, HOXA2, HOXA4, HOXA5, HOXA9, HRC, HSD11B2, HSPA12A, HSPA12B, HSPA1A, HSPA2, HSPA9, HSPB1, HSPB2, HSPB3, HSPB6, HSPB7, HSPB8, HSPG2, HTR1F, HTR2B, HTRA1, HTRA3, HYAL2, ICAM2, IDE, IDH3A, IDI2, IDS, IFNA4, IFNG, IGF1, IGFBP2, IGFBP3, IGFBP4, IGFBP5, IGFBP6, IGFBP7, IGSF11, IGSF21, IKBKE, IL17RB, IL1R1, IL2RB, IL32, IL33, ILK, IMPA1, INCENP, ING5, INHBB, INMT, INPP5A, INTS2, IQCB1, IQCC, IQSEC3, IRAG1, IRF4, IRS1, ISL1, ISLR, ISLR2, ITGA1, ITGA11, ITGA5, ITGA7, ITGAV, ITGB1, ITGB3, ITGB3BP, ITGB5, ITGBL1, ITIH5, ITM2B, ITSN1, JAKMIP2, JAM2, JAM3, JAZF1, JPH2, KANK2, KATNAL1, KCNA4, KCNA5, KCNB1, KCND2, KCNE4, KCNG1, KCNH1, KCNH2, KCNIP1, KCNIP3, KCNJ8, KCNK10, KCNK2, KCNMA1, KCNMB1, KCNMB4, KCNQ1, KCNRG, KCNS3, KCNT2, KCTD10, KCTD15, KCTD20, KCTD21, KERA, KHSRP, KIF11, KIF14, KIF15, KIF18A, KIF24, KIF2C, KIF3C, KIF4A, KIFAP3, KIR2DL4, KIT, KL, KLF3, KLF5, KLF6, KLF9, KLHDC8B, KLHL18, KLHL3, KLHL30, KLHL4, KLHL5, KLHL9, KLK11, KNTC1, L3MBTL3, LAMA2, LAMA4, LAMA5, LAMB1, LAMB2, LAMC1, LAPTM4A, LARP6, LARS2, LAS1L, LATS2, LAX1, LAYN, LBH, LCORL, LDB2, LDOC1, LEF1, LEPR, LEPROT, LETM1, LGALS1, LGI1, LHX6, LIG1, LIMD2, LIMS2, LIN54, LITAF, LIX1L, LMCD1, LMNB1, LMNB2, LMO1, LMO3, LMOD1, LONRF2, LOX, LOXL1, LOXL4, LPAR1, LPL, LPP, LRCH2, LRP1, LRP12, LRPPRC, LRRC17, LRRC26, LRRC32, LRRC4C, LRRC55, LRRC61, LRRC8B, LRRC8D, LRRN2, LRRTM1, LSAMP, LSM7, LSM8, LTBP3, LTBP4, LTC4S, LUM, LXN, LYG1, LYNX1, LZTS1, MAB21L2, MACF1, MAGEA3, MAGED1, MAGED2, MAGEE1, MAGEH1, MAGOH, MAMDC2, MAMDC4, MAMLD1, MAN1C1, MAN2A1, MANEAL, MAOB, MAP1A, MAP1B, MAP1LC3B, MAP2, MAP3K3, MAP4K4, MAP6, MAP7, MAP7D3, MAPK10, MAPK4, MAPK8IP1, MAPKAPK3, MAPKAPK5, MAPRE3, MARCKS, MARS2, MASTL, MATN2, MATN3, MCAM, MCC, MCM2, MCM5, MCM6, MCM7, MDN1, MED4, MEF2C, MEIS1, MEIS2, MEIS3, MELK, MEOX1, MEOX2, METTL2B, MEX3B, MFAP2, MFAP4, MFAP5, MFGE8, MGLL, MGP, MID2, MIX23, MKX, MLLT11, MLXIPL, MMACHC, MMD, MMP12, MMP2, MMP23B, MMRN1, MN1, MND1, MOCS1, MOXD1, MPDZ, MPPED2, MRAS, MREG, MRGPRF, MRPL16, MRPL35, MRPL37, MRPL4, MRPS2, MRPS31, MRRF, MSN, MSRB3, MSX2, MTA2, MTBP, MTCH2, MTHFD1, MTIF2, MTMR9, MTUS1, MTX3, MUSTN1, MUTYH, MXRA5, MXRA7, MXRA8, MYADM, MYB, MYCBP, MYCT1, MYH10, MYH11, MYL5, MYL6, MYL9, MYLK, MYO19, MYO1C, MYO5B, MYO7A, MYOC, MYOCD, MYOM1, MYOT, MYOZ2, MYOZ3, NAE1, NAP1L2, NAP1L3, NAP1L5, NASP, NAT1, NAV1, NAV2, NAV3, NBEA, NCALD, NCAPD3, NCAPG, NCAPG2, NCKAP1L, NDN, NDP, NDRG4, NDUFA10, NDUFA7, NDUFA9, NDUFS1, NDUFS3, NECAB1, NECAP1, NEDD9, NEGR1, NEXN, NFASC, NFATC4, NFE2L3, NGF, NGFR, NGLY1, NHERF2, NID1, NID2, NIF3L1, NINJ2, NKAPL, NLGN2, NLGN4Y, NMB, NME4, NME5, NME7, NMNAT2, NMRAL1, NNMT, NOB1, NOG, NOMO1, NOS1, NOS3, NOTCH3, NOTCH4, NOVA1, NOVA2, NOX4, NPHP3, NPR3, NPTX1, NPTXR, NPY1R, NR2C1, NR2F1, NR2F2, NR4A3, NRARP, NRK, NRP1, NRXN2, NRXN3, NT5E, NTAN1, NTN1, NTN4, NUAK1, NUDT10, NUDT11, NUMBL, NUP205, NUP43, NUP50, NUP88, NUSAP1, NXN, NXPH3, NXT2, ODAD2, ODC1, OGN, OLFM1, OLFML1, OLFML2A, OLFML2B, OLFML3, OMD, OPN1SW, OR51E2, OR6B1, OSBPL1A, OSMR, OSTM1, OXSM, OXTR, P2RY11, P4HA3, PABPC5, PABPN1, PACS1, PAICS, PAIP1, PALLD, PALM, PAM, PANK1, PAPPA, PAPSS2, PAQR8, PARVA, PATL1, PAXIP1, PBK, PBX3, PC, PCDH10, PCDH12, PCDH17, PCDH18, PCDH7, PCDHB12, PCDHB4, PCDHB5, PCDHGA5, PCF11, PCNA, PCOLCE, PCSK4, PCSK5, PCYOX1, PDE10A, PDE12, PDE1A, PDE2A, PDE3A, PDE7B, PDE8B, PDE9A, PDGFC, PDGFD, PDGFRB, PDGFRL, PDHA1, PDIK1L, PDK4, PDLIM3, PDLIM4, PDLIM7, PDPN, PDSS1, PDXP, PDZD2, PDZD4, PDZRN3, PDZRN4, PEA15, PEAR1, PECAM1, PEG3, PELI2, PENK, PFAS, PFN2, PGAM5, PGF, PGM1, PGM2L1, PGM5, PGR, PHKG1, PHLDA3, PHLDB1, PHLDB2, PHOX2A, PHYHD1, PI4K2B, PIF1, PIM1, PINK1, PIP5K1B, PITRM1, PJA2, PKD1, PKD1L1, PKD2, PKIA, PKIG, PKMYT1, PLA2G4C, PLA2R1, PLAC9, PLAGL1, PLAT, PLCB3, PLCH1, PLCL1, PLEKHG2, PLEKHH1, PLEKHH2, PLEKHJ1, PLK4, PLN, PLOD2, PLP1, PLS3, PLSCR3, PLSCR4, PLTP, PLVAP, PLXDC1, PLXDC2, PLXNB3, PMEPA1, PMFBP1, PMP2, PMP22, PMPCA, PMPCB, PNCK, PNMA1, PNPO, PODN, PODXL, POFUT3, POLA2, POLD3, POLE2, POLQ, POLR1D, POLR1F, POLR3A, POLR3G, POLRMT, POP1, POPDC1, POPDC2, POSTN, PPFIBP1, PPIC, PPID, PPIH, PPP1R14A, PPP1R14B, PPP1R1A, PPP1R3C, PPP1R8, PPP2R1B, PPP2R3A, PRAF2, PRCP, PRDM10, PRDM5, PRDM6, PRDM8, PRELID2, PRELP, PREP, PRICKLE1, PRICKLE2, PRIMA1, PRKAA2, PRKAG2, PRKAR1A, PRKCA, PRKD1, PRLR, PRMT2, PRND, PRNP, PROS1, PRPF38A, PRPH, PRPH2, PRPS2, PRR5, PRRX1, PRSS23, PRTG, PSAT1, PSD, PSMA2, PSMB1, PSMB8, PSME2, PSPC1, PSRC1, PTCHD1, PTGER1, PTGER3, PTGES2, PTGFRN, PTGIR, PTGIS, PTGS2, PTHLH, PTN, PTPN13, PTPRB, PTPRJ, PTPRM, PTTG1, PTTG1IP, PTX3, PUS10, PVALB, PXDN, PYGL, PYGM, PYGO1, PYHIN1, QKI, QNG1, QPCTL, QTRT1, RAB11FIP2, RAB11FIP4, RAB11FIP5, RAB23, RAB31, RAB32, RAB34, RAB3C, RAB3IL1, RAB6B, RAB8A, RABAC1, RABGAP1, RAD51AP1, RAD54B, RAD54L, RAI14, RAI2, RAMP1, RAMP2, RAMP3, RANBP1, RANGAP1, RARA, RARRES2, RASA3, RASA4, RASD1, RASD2, RASIP1, RASL11B, RASL12, RASSF3, RASSF8, RAVER1, RBBP4, RBL1, RBM14, RBM15, RBM20, RBM24, RBM28, RBMS1, RBMS3, RBP1, RBP7, RBPMS, RBPMS2, RCAN1, RCAN2, RCBTB2, RCC1, RCCD1, RCL1, RDM1, RDX, RECK, REEP1, REEP2, REEP4, RELN, REM2, REPIN1, RERG, REXO1, REXO2, RFC3, RFC5, RFTN2, RFWD3, RFX3, RGL1, RGMA, RGMB, RGS11, RGS2, RGS4, RGS5, RGS7BP, RHBDL3, RHOB, RHOBTB3, RHOJ, RHOQ, RILPL1, RIMS1, RIN2, RMI1, RNASE1, RNASEH2A, RND2, RNF126, RNF146, RNF150, RNF175, RNF217, RNF43, ROPN1B, ROR2, RPIA, RPRM, RPS6KA1, RPS6KA2, RPS6KC1, RPUSD2, RPUSD3, RRAD, RRAGB, RRAS, RRM1, RRM2, RSPH1, RSPO3, RTN4, RTN4IP1, RUFY3, RUNX1, RUNX1T1, RUNX2, RUSC2, RYR3, S100A2, S100B, S100Z, SAAL1, SACK1D, SALL2, SAMD1, SAMD10, SASS6, SCARA3, SCARF2, SCG2, SCG5, SCHIP1, SCLY, SCML1, SCN1B, SCN2B, SCN3B, SCN4B, SCO1, SCOC, SCRG1, SCRN1, SCUBE2, SDC2, SDHB, SDK2, SEC23A, SEC23B, SEC31A, SEC61G, SEL1L2, SELE, SELP, SEMA3A, SEMA3E, SEMA4C, SEMA4G, SEMA5B, SEMA6A, SEMA6B, SENP7, SEPSECS, SERAC1, SERBP1, SERINC1, SERPINE1, SERPINE2, SERPINF1, SERPING1, SERTAD4, SESN3, SESTD1, SETBP1, SETDB2, SFRP1, SFRP2, SFRP4, SFTPD, SFXN2, SFXN4, SGCA, SGCB, SGCD, SGCE, SGIP1, SH2D1A, SH3BGRL, SH3BP1, SH3PXD2A, SH3PXD2B, SH3YL1, SHANK3, SHC1, SHC2, SHC4, SHD, SHISA2, SHISA3, SHQ1, SIGLEC6, SIM2, SIRPB2, SIRT6, SIX2, SKP2, SLAMF1, SLBP, SLC10A5, SLC11A2, SLC12A4, SLC14A1, SLC15A4, SLC16A13, SLC16A14, SLC16A2, SLC16A4, SLC16A7, SLC17A7, SLC22A17, SLC22A5, SLC24A3, SLC25A15, SLC25A17, SLC25A22, SLC25A35, SLC27A1, SLC27A2, SLC29A1, SLC2A10, SLC2A3, SLC33A2, SLC35A3, SLC35D2, SLC36A4, SLC37A1, SLC38A1, SLC39A4, SLC5A6, SLC6A1, SLC6A11, SLC7A1, SLC7A2, SLC8A2, SLCO1C1, SLCO2A1, SLCO4A1, SLIT2, SLIT3, SLITRK4, SLITRK5, SLMAP, SLPI, SMAD5, SMAD9, SMAP2, SMARCA1, SMARCA4, SMARCC1, SMARCD3, SMC2, SMC4, SMO, SMOC2, SMPD3, SMPX, SMTN, SMYD1, SNAI2, SNCA, SNCG, SNN, SNRPA, SNRPD1, SNRPF, SNRPN, SNTA1, SNX29, SNX33, SNX5, SOBP, SOD3, SORBS1, SORBS2, SORCS1, SORCS2, SORD, SOX15, SOX17, SOX18, SOX7, SP6, SPAG16, SPAG8, SPARC, SPARCL1, SPATA4, SPC25, SPIN1, SPIRE1, SPOCK1, SPON1, SPON2, SPRY1, SPSB1, SPTBN4, SRPX, SRPX2, SSBP2, SSPN, ST3GAL1, ST3GAL3, ST3GAL4, ST6GALNAC3, ST6GALNAC6, ST8SIA2, STAB1, STAP2, STARD8, STC1, STIL, STIM1, STK32A, STK32B, STK38L, STMN2, STMN4, STOM, STON1, STOX2, STRBP, STX18, STX2, SUCLG1, SULF1, SULF2, SURF6, SUSD2, SUV39H1, SV2A, SVEP1, SVIL, SWAP70, SYDE1, SYF2, SYN1, SYNGR1, SYNGR2, SYNPO2, SYPL2, SYT11, SYT6, TAC1, TAC3, TACC1, TACR2, TAF5, TAGLN, TAMALIN, TAP1, TARS2, TBC1D9, TBX2, TCEA2, TCEAL2, TCEAL3, TCEAL4, TCEAL7, TCEAL8, TCERG1, TCF20, TCF21, TCF4, TCF7L1, TCOF1, TCTN1, TDRD10, TEAD2, TEF, TEK, TEX264, TFAP4, TFB1M, TFPI2, TGDS, TGFB1, TGFB1I1, TGFB2, TGFB3, TGFBI, TGFBR1, TGFBR2, TGM2, THBD, THBS1, THBS2, THBS3, THBS4, THOP1, THSD4, THSD7A, THSD7B, THUMPD3, THY1, TIE1, TIGD5, TIMCC, TIMM8A, TIMP1, TIMP2, TIMP3, TIPE3, TIPIN, TJAP1, TJP1, TLL1, TLN1, TLR5, TLX1, TM4SF18, TMEFF2, TMEM100, TMEM119, TMEM121, TMEM143, TMEM144, TMEM161A, TMEM209, TMEM33, TMEM38B, TMEM43, TMEM45A, TMEM45B, TMEM47, TMEM61, TMEM68, TMEM70, TMEM74, TMEM88, TMEM91, TMOD1, TMPO, TMPRSS2, TMTC1, TNC, TNFRSF10B, TNFSF12, TNFSF13, TNK1, TNN, TNS1, TOE1, TOMM40, TOR1AIP1, TP53INP2, TPM1, TPM2, TPM4, TPMT, TPSAB1, TPST1, TRABD, TRAF1, TRAM2, TRH, TRIM10, TRIM15, TRIM24, TRIM25, TRIM31, TRIM44, TRIM6, TRIM8, TRIO, TRO, TRPC1, TRUB2, TSC22D3, TSEN54, TSHZ2, TSHZ3, TSLIG1, TSPAN18, TSPAN2, TSPAN31, TSPAN4, TSPAN9, TSPYL4, TSPYL5, TTC14, TTC32, TTC9C, TTF2, TTLL4, TTLL7, TUB, TUBA1A, TUBB6, TUBG2, TUSC2, TUSC3, TWSG1, TXNL4B, TYRP1, U2AF2, UBA7, UBE2E2, UBE2J1, UBE2Q2, UBE2T, UBTD1, UCHL1, UGCG, UHRF1, UNG, UNKL, USP33, USP44, USP48, USP54, USP6NL, UST, UTP15, VASH2, VASN, VAT1, VCAN, VCL, VDAC3, VEGFB, VEGFC, VEZF1, VGLL3, VIM, VIP, VIPR2, VKORC1, VLDLR, VRK1, VSNL1, VSTM2L, VWF, WASF3, WBP11, WDR18, WDR3, WDR4, WDR55, WDR76, WDR77, WFDC1, WTIP, WWC3, WWTR1, XKRX, XPO4, XPO7, YBX1, YPEL3, YPEL5, ZBTB16, ZBTB20, ZBTB39, ZBTB4, ZBTB7B, ZC3H18, ZCRB1, ZDHHC2, ZEB1, ZFPM2, ZFYVE21, ZHX2, ZMIZ1, ZNF134, ZNF135, ZNF200, ZNF202, ZNF208, ZNF232, ZNF25, ZNF268, ZNF287, ZNF32, ZNF354C, ZNF358, ZNF362, ZNF365, ZNF367, ZNF385D, ZNF423, ZNF467, ZNF471, ZNF473, ZNF521, ZNF528, ZNF532, ZNF549, ZNF568, ZNF615, ZNF649, ZNF662, ZNF696, ZNF704, ZNF823, ZNF827, ZNF831, ZNG1E, ZNRF2, ZSCAN16, ZSCAN18, ZSCAN29, ZSWIM4, ZW10
